Paper: PMC6642257
Source: Rummagene, which extracts columns of genes from supplementary tables. Genes are given as human symbols even where the study used another organism, and not in the table's order.

Column: mmc1.xlsx-CA1-SNP-GeneName
Caption: Supplementary material 1
Genes (126): ACVR1B, ADGRB2, ADGRF4, ALDH1L1, ANKFN1, AQR, ATP2B2, B3GNT7, BAP1, BCAM, BLK, BTBD2, CACNA1G, CAPN14, CARD11, CCDC178, CCDC88C, CELF4, CEP250, CLTCL1, CNTN1, COL24A1, CYP4Z1, DOCK3, DOCK5, DOCK7, DRAM1, DRGX, EIF2AK3, ERAP2, EXD3, EXOC2, FAHD1, FAM110C, FBXW7, FKRP, FRG1, GBA1, GNS, GOLGA6L22, GPNMB, GPRC5D, GRHL1, HLA-G, HOMEZ, IPO11, KCTD6, KIF5A, KLHDC1, KLHL5, KMT2A, LEPR, LIPC, LMTK1, LRIG2, LYZL1, MAL, MAP3K6, MAPK4, MASP1, MEIOC, MFN2, MFSD12, MROH5, MYO10, NBPF8, NFX1, NLN, NPBWR1, OR14C36, OR2L13, ORC6, OSM, PABPC4L, PALLD, PCDHA5, PCDHGB6, PCM1, PCMTD1, PCYT2, PLEKHG3, POLR2E, POTEM, PPARG, PPP1R12B, PRDX5, PREX2, PRH1, PRH2, PRLR, PRSS16, PRSS27, PSME1, RABL6, RECQL5, REEP6, RNF207, RPRD2, SACS, SCLT1, SDCBP2, SDK1, SELENON, SERPINB2, SLC35G3, SMYD1, SMYD3, SOS1, SPOCD1, STK32A, STXBP5L, TAPBP, TCF4, TCIRG1, TEAD2, TOP1MT, TTLL2, UBA1, UNC5A, UTP6, WASHC1, WDTC1, ZNF24, ZNF257, ZNF717, ZNG1A

Column: mmc1.xlsx-CA2-SNP-GeneName
Caption: Supplementary material 1
Genes (117): ABCA9, ABCC12, ACTR3B, ADH4, AKAP5, ANK1, ARMC8, ASTL, ASTN2, ATP6V1C2, BAIAP2, BANP, BCL3, BTBD2, C12orf75, C1orf167, C3, CACNA1D, CAMP, CDHR1, CEACAM7, CEL, CIB4, CNGB3, CNMD, COL11A2, COL22A1, CRX, CYP11B1, DEFB132, DHCR7, DNAJC5, DPH1, DRC1, EBF3, EPHB6, ERC2, FAM216B, FKBP9, FRG1, GABRG3, GALNT8, GALR1, GFY, GPR50, GZMK, HELZ2, HGFAC, IL15RA, INHBA, ITGAE, ITGB8, ITPRIPL1, KCNK4, KIAA0825, KLHL2, KRAS, LRP2, LRP5, LYNX1, MAP4K1, MMEL1, MN1, MRPL21, MYT1L, NBPF20, NLRP5, NPEPPS, NPHP4, NRXN2, PCDHGA7, PCDHGB5, PDE3A, PDPR, PER3, POLN, PPA2, RADIL, RASIP1, RBFOX1, RBM10, RBM25, RBM5, RCN2, RNF130, RPS6KA2, RUNDC3A, SAAL1, SAGE1, SAMD9, SEC31B, SIGLEC7, SMC5, TBC1D24, TBX22, TCAF2, TCEAL7, TMEM143, TMEM181, TNRC6C, TP53, TPR, TRIM3, TRMT1, TTN, UBE2T, VPS50, WDFY2, WDR49, XKR4, ZNF160, ZNF423, ZNF556, ZNF558, ZNF655, ZNF729, ZNF730

Column: mmc1.xlsx-CA3-SNP-GeneName
Caption: Supplementary material 1
Genes (81): AATF, ABCA8, ABCC3, ACSM6, ADCY2, AGAP5, ANAPC1, ANO1, ARHGEF7, ARID1B, ATP8B2, B4GALT7, BPIFC, CAMTA1, CCNF, CD300LB, CDC42BPB, CKAP2, COL13A1, CPNE3, CSHL1, CSMD1, CSMD3, CSNK1G1, DNAH3, DPP10, EGR2, EIF2AK3, ERN1, ETV1, EXD3, FBRS, FBXO47, FLT1, FRS2, FXYD5, GALNT17, GPR4, GYPB, HCN2, KCNA2, KLHL1, KMT2C, LRP1, MAN2B2, MEAF6, MUC5B, MYO15A, MYO7A, NCAPH2, NEK7, NKD2, NKX6-3, NR5A2, OR10A5, PAX3, PCSK2, PKP4, PLA2G4D, PLD1, PTER, RHBDF1, RIMBP2, RIMS2, SEMA5A, SLC12A7, SLC45A2, SLC9A3, SMC4, SNAP91, SNX22, SP100, SPATA31A3, STRIP2, TEX13B, TP53, TRPM4, TSEN34, UNC79, ZDHHC11, ZMYND8

Column: mmc1.xlsx-CA1-indel-GeneName
Caption: Supplementary material 1
Genes (7): ARID1A, CACNB4, CENATAC, KIR2DS4, MAP7D1, POLG, TRIM32

Column: mmc1.xlsx-CA2-indel-GeneName
Caption: Supplementary material 1
Genes (7): COL1A2, ELF3, HEG1, ITGAD, KCNMA1, LDHD, RTTN
